Paper: PMC11631916
Gene lists read by software from the paper's tables and supplementary files (Rummagene). Names were converted to human gene symbols, whatever the organism studied; row order is not kept.

Column: fmicb-15-1458579.nxml-Table_2-Gene
Genes (5): HSP90AA1, PIK3CA, ATAD5, MGST2, ERP29
